Paper: PMC10927567 (part 2 of 5)
Gene lists read by software from the paper's tables and supplementary files (Rummagene). Names were converted to human gene symbols, whatever the organism studied; row order is not kept.

Column: 41592_2024_2181_MOESM4_ESM.xlsx-Dataset_4-Unnamed_6
Genes (1179): DDX27, CTNNA1, EEF1D, MTHFD1, PALLD, PCM1, PES1, ATP6V1H, IGF2BP3, HTATSF1, EHMT1, COPA, NDUFS1, PYGL, CAT, NUP214, SBDS, EWSR1, PA2G4, WDR1, SLC7A5, SRSF7, NPEPPS, MTA2, PIAS2, WDR75, ADAM9, CBX3, CAD, PFN1, PRPF19, PLRG1, ACP2, EMG1, ATP5F1B, LARP4, JUP, DDX56, POLR2A, PGK1, DDX20, IPO7, RBM15, EIF3B, HDGF, SPRYD7, USP8, NOM1, FKBP4, RBMX2, LARS1, SETX, COPG1, EIF4H, SARNP, ACBD3, SERBP1, NASP, DCTN5, PWP2, SUGP2, ELAVL1, FOXK2, MTDH, RPL12, SF3B3, SRRT, SUZ12, CACTIN, GART, SHTN1, ADH5, CRYZ, ETFA, PCBP1, AKAP12, EVPL, HNRNPR, TCOF1, TNPO1, RNMT, NHERF1, HNRNPH3, PHB1, POLD3, RCC2, AGAP3, TARS1, PDLIM5, MAK16, LSM14A, CNOT1, GPD2, PTK7, HNRNPK, RBPJ, ATP5F1A, CACYBP, ZNF146, RBM12B, LAMB1, DSTN, ATG16L1, SDAD1, LEMD3, IPO5, WNK1, PXN, VCP, IK, HSD17B10, CAPN2, AHSA1, TIAL1, TP53BP1, RPL7A, RPS14, HEATR1, RPL5, HSD17B4, RTN4R, DDX1, CDC73, RBX1, DRG1, BUB3, UBR7, RAB7A, TGM1, NIFK, LTV1, TRIP12, CLU, MAP4, MACROH2A2, TRMT1, ACLY, LDHA, RPL18A, LBR, EIF2D, HSPB1, TIMELESS, TPR, EIF2B4, PRKAR1A, BOD1L1, RPS18, EREG, MTERF4, PRPF6, DDB2, LUC7L2, CLPX, SRSF3, SMC4, PDIA3, RPL10, ZNF326, IL18, MAP3K20, EDC4, DLD, HCFC1, EIF4ENIF1, PSMA7, ZNF185, HSPD1, CCT6A, RAB13, TALDO1, LDLR, HSPA4L, DCBLD2, SLC19A1, GNAI3, KIF2C, PPAN, PURB, MDH1, ELP1, ATIC, CHD1, HNRNPF, PPP6R3, TXNDC5, SNRPD2, GNB2, SMC3, SRRM2, FHL2, HELZ, TUBB, CDKN2AIP, MDH2, GNS, SLC3A2, RPS2, LRRFIP1, YIPF3, HNRNPU, SNRNP200, MCM2, EIF3G, CDC42, LRRC47, RRBP1, PRPF4, BMS1, AKR1A1, ERP44, MCM3, SHMT1, MSN, KRT18, ARGLU1, NOTCH2, RPL37A, LAMC1, HECTD1, HNRNPA3, TRAP1, ST14, CAST, RANGAP1, RPL29, PKP2, PPP2R2A, NUFIP2, SUN1, CCDC50, THRAP3, MICB, HNRNPA0, FRAS1, ITGA3, USP7, MSH2, CLPTM1, SEC23B, CAND1, FASN, SCRIB, EIF4A3, TXNL1, DDX17, ACIN1, ACTG1, ITGA5, CCT5, DSP, MRPL43, RPA1, TRA2B, VAT1, NAP1L4, CNOT12, RRP1B, KPNB1, GOLM1, CTTN, DHX30, PNN, DNTTIP2, RPL23A, DDX5, ARFGAP2, EXOSC7, DDX52, RPL23, TKT, SPINT2, NUP98, AP3D1, ARHGEF2, CKAP5, MCMBP, CASP14, PRDX1, CANX, EIF2AK2, L2HGDH, EIF6, CHAMP1, ALDH1A3, CTNNB1, QSOX2, ATP1B1, PPAT, PLAA, PSMA3, TLN1, CDH1, M6PR, GEMIN5, PVR, EIF3L, CIAO1, IDH1, LAD1, PSMC4, ITPR3, U2SURP, ANKRD17, DDX24, SMARCA4, LARP7, SUCLG1, CPNE3, FLNB, PNP, XRCC5, RPL13, ALDH18A1, NOL10, PLIN3, SNTB2, XRN2, SRSF11, SORL1, SLC39A14, AAMP, MDC1, DDX47, BRD2, MCM6, PRDX2, PAFAH1B1, SON, EXOSC10, MTUS1, SYNCRIP, SLC29A1, DNAJC10, RBMX, FAT1, PDS5A, ZFR, NSRP1, USP39, KTN1, CCAR1, GPI, FDXR, MCM7, OGA, ANKHD1, PRR14L, EIF2S2, ASNS, CWC22, CDH3, ABRAXAS2, DKK1, YWHAZ, ANXA5, SDHA, PCNA, PAICS, RANBP2, CAPZB, RPS9, EIF2S1, YWHAE, CEP131, PAF1, NOP58, ITPRID2, EML4, HUWE1, ATP2A2, MCM4, PML, ATRX, SF3A1, SPINT1, UTP4, SF3A3, KDM3B, LIMA1, AARS1, EFTUD2, GTF2F1, PARP1, LAMA5, UBR4, MMS19, PKM, HNRNPUL2, KAT7, RRP12, RPSA, RAB35, USP10, RBM19, THUMPD3, RAB14, AKAP9, ZMYM3, PRNP, WDR70, SPTBN1, SRRM1, SLK, EDF1, HADHA, HSPA4, RPL22, RFC1, KIF2A, SACM1L, YTHDF3, RSL1D1, UHRF1, TMEM106B, PPIL4, MKI67, MAL2, ATAD2, NUDC, ZYX, S100A11, GTF3C5, PSIP1, KIF1B, SRP68, HNRNPDL, DBN1, RPL28, SECISBP2L, HADH, SART3, NEMF, ITGB4, AP1B1, PRKDC, NOC2L, RPN1, SRSF2, KNL1, PSMG1, EIF4B, LDHB, CDK12, DNMT1, DCAF6, PHLDB2, CPSF7, HLA-A, ZC3H13, ANLN, WDR36, SETD2, RRP1, PSMD1, GOT2, H4C1, FAM76B, TLK2, RPS19, RBBP6, DPYSL2, AIFM1, ZNF622, SND1, SNRNP70, RPS16, CALD1, ACACA, FABP5, STAU1, PPIA, EDC3, TUBA1B, YKT6, LMNA, TRIOBP, PRRC2A, ACOT7, IPO9, PRDX3, ARPC1B, NMT1, TUT7, UQCRC2, ACSL3, SYNE1, DARS1, CSRP1, UBAP2, ESRP1, PDIA6, CIRBP, ETF1, PTK2, PSMB7, SCAF8, CD47, POGZ, EIF3H, F3, TRMT10C, UPF1, DIP2B, TMPO, RPL30, IGF2BP2, HIRIP3, GANAB, DDB1, NUP210, BAZ1B, NACA, PRMT5, ABCC1, CENPB, TRIM28, ITGA6, DCD, TOP2A, TXN, GIGYF2, ARHGDIA, ATP2B1, PSMA6, NSD2, LSM8, INTS12, UQCRC1, ADAM17, C19orf47, APMAP, DDX42, MTREX, NEDD1, DENR, HNRNPA2B1, PTCD3, PRPS1, WDHD1, TK1, CPOX, NSF, ARHGAP18, HAT1, SF3B1, MYBBP1A, TBL2, DDX54, WDR77, LGALS3BP, FMR1, EEF2, RAB1A, DLAT, PSMB5, NUDCD1, COIL, RBM28, PHF6, PRMT3, GNAI1, FTSJ3, CD44, ACTN4, CCAR2, EIF3D, ACADVL, PLEC, CDCP1, TPM4, CCT4, LAMP2, TAF15, RPS5, CTTNBP2NL, MAGEB2, ATG9A, SEH1L, KRT19, WDR37, WDR12, CNN3, ZNF638, EML2, XRN1, PTPN11, TASOR2, HADHB, PHGDH, ACTR3, SNRPD3, JMJD6, TSR1, HNRNPA1, PANK4, DNAJA2, GNAI2, VCPIP1, HNRNPD, ILF2, HSP90B1, PPP3CA, FIP1L1, UBA1, CAPZA1, ILKAP, FAM3C, ALDOC, HSPA8, CDC5L, CCNL1, AGO2, PEPD, WDR46, HNRNPM, EXOSC9, CMAS, RTF1, GTF3C4, CSPG4, GTF2E2, EIF3J, GATAD2B, IMPDH2, ZNF280C, CKAP4, TNIK, PDIA5, IMPA1, PTTG1IP, TNRC6A, RBM26, SLC12A2, RPS3A, NARS1, RPL4, SF1, SETD7, FUBP1, BYSL, MDN1, ALDOA, KHSRP, G6PD, RTF2, RPL6, HSPA5, PUM1, PUF60, RBM14, GNL1, C8orf33, CDC50A, SUPT16H, PRKAR2A, QDPR, GGCT, NAT10, TCF25, IPO4, PCYOX1, IGSF3, TCF12, CTPS1, RPL27, CCT2, TOR1AIP1, VDAC1, YLPM1, HSPA9, TRIP6, HNRNPH1, SACK1D, TRIM25, ESYT1, GTF2I, NAA25, LGALS1, SUMO2, NUP93, BPTF, RO60, CCNL2, GCN1, CCT8, GPX1, USP3, LAP3, SSB, NOSIP, CSTF2T, LTA4H, PSAP, LASP1, POLR1G, LYAR, PAK1IP1, RAB2A, ZFP62, VDAC2, NPM1, EMD, SSRP1, EML3, TWF1, NOC3L, PABPC4, CALML5, CHD2, MT1X, IWS1, HDGFL2, RPL3, TES, RPL18, ATXN2L, S100A8, LUC7L, TRMT1L, UTP3, DHX15, CLUH, UBXN4, ESF1, NOLC1, ARCN1, DNAJC11, RUVBL1, FXR1, CCDC124, MED1, APEH, RPL31, DNAJA1, UBE2O, NUP85, HSPH1, SRSF5, SFN, GSTP1, SUGT1, RPL35A, NOAZFP, GRSF1, NEK9, NUDT5, PRPF8, FNBP4, PPIB, VARS1, ZFP91, SRP72, ITGB1, ANP32E, DTD1, GAA, MAGED2, EPB41L2, CNBP, PRMT1, TXNRD1, FLNC, VDAC3, CSRP2, GFUS, MYH9, RPL19, USP14, CTNND1, PROCR, PAAF1, PSAT1, AP2M1, LMNB2, MYH14, ZC3HAV1, TRA2A, UBA2, SAE1, PSMB6, DCAF13, R3HDM2, CD109, LUC7L3, PDCD11, NUTF2, PABPC1, SRPK1, TPI1, LIG3, RPL24, ANP32B, KITLG, INSR, EAF1, KDM4B, PSMD2, PFKP, TFRC, MTAP, ADRM1, PPP4R2, SMARCA5, KIF4A, EEF1A2, MAP4K4, ANP32A, THOC2, BLM, ADNP, TUFM, RRM1, F11R, SAFB, PDIA4, SMC1A, CEP170, UBTF, HP1BP3, SIRPA, ILF3, UTP18, ATP6V1B2, UBAP2L, PLXNB2, TOP1, PKP3, RARS1, PCNP, CUL4B, TJP1, PLPBP, ASPH, EPRS1, TGOLN2, CHORDC1, GNB1, PPL, COLGALT1, RPS8, KHDRBS1, SMU1, RPS4X, PHB2, VCL, LONP1, ITGAV, CORO1B, DNAJC2, CCT3, GSR, YWHAQ, COPB2, GTPBP4, LARP4B, ZC3H18, CSTF1, CARS1, IARS1, USP9X, FUS, MYADM, CPSF3, LMNB1, H1-2, KPNA2, DSG2, IQGAP1, NLE1, MCM5, SLC4A1AP, ATXN2, UTP14A, RPL14, RAN, PLCB3, RHEB, PGD, RIF1, PFKL, CAPN1, DKC1, XPO5, HK1, FSCN1, YWHAG, CPSF1, CAPRIN1, CFL1, GNL3, WDR5, TMEM131, G3BP1, EEF1B2, PAPSS1, SEC13, RRP9, CPSF6, NOP56, LRBA, MRPS18A, ANXA3, STAT3, HMGN5, MED12, PSMC5, RPS3, CNDP2, CDC37, FKBP10, SMN1, HSP90AA1, TCP1, MEPCE, EIF3A, PELO, P4HB, OSBP, LSM12, GPHN, SFPQ, SUPT5H, SORD, PPME1, MET, ATP6V1A, DHX9, ACO2, MBNL1, SLC25A5, UBE3A, RBM39, NSUN2, PSMC1, FRG1, CHD4, SPATS2, DAZAP1, MACROH2A1, POLR2B, RPS27, SRSF1, MRPS9, BOP1, ALDH7A1, RPS6, DDX21, MATR3, IMMT, MYOF, TLE3, RACK1, MRPS5, ITGA2, DHX38, TBCB, METAP2, RPS7, SLC25A3, STIP1, SUB1, PODXL, ZFYVE16, PTGFRN, SART1, GAPDH, WDR43, USP5, FBXO2, USP36, ARHGAP29, DDX46, PSMA4, PCYT2, UTP15, AVL9, TBL3, DDX18, PPP1R12A, SHMT2, PTBP1, HDLBP, TARDBP, RALY, PABPN1, BTRC, ELOA, LRRC59, JMJD1C, NUMA1, RPN2, CADM4, FKBP5, GLG1, GFPT1, PFKM, RPL11, MPHOSPH8, H1-0, DHX29, AKAP8L, RBM25, SEC16A, LRPPRC, RPS24, RSF1, PPM1G, AKAP8, KIF5B, MBNL2, RAB5C, EHBP1L1, SMTN, RFC4, RPL36, SPATS2L, SYT1, MRPL1, FAM120A, POLR1E, ATP1A1, YTHDC1, NKRF, PSMB3, CSE1L, EIF3I, ZMYND8, DYNC1H1, PPP2R1A, SNW1, LRWD1, DBR1, SEC62, GPC4, KDM1A, FARSB, RPS15A, FLII, EGFR, SETD1A, ALCAM, NAA15, RNH1, C1orf35, RPL10A, ANXA1, CHEK2, LNPEP, EPCAM, PTGES3, HERC2, GDI1, IGF2R, MYO1C, UTP20, PNPT1, YBX1, R3HDM1, RELA, QTRT1, RPL7, ZC3H15, STRAP, NUCLEOLIN, RBM34, UNC45A, NONO, BCLAF1, DDX23, RBM10, HABP4, FUBP3, DDX50, KMT2A, HMGB1, WDR55, ZC3H14, EEF1G, FAS, ZC3H11A, SPAG9, BSG, HYOU1, GMPS, HNRNPAB, PHIP, CHERP, ADAR, RPL34, KARS1, CLIC1, APC, CHAF1B, NUP153, KIF21A, RAB21, PSMA5, ALDH9A1, GOLGB1, CLTC, DEK, AHCY, PSMC2, NCSTN, RPL9, THUMPD1, WDR3, ABCF1, CARM1, PRRC2C, DSC2, RBM3, DYNC1I2, SF3B2, CKB, RPL8, PTMA, CPT1A, MOV10, YTHDC2, RPS11, EIF4G1, GPATCH4, PRDX6, DIDO1, DCTN1, EPHA2, SEC61B, DPP3, NOL6, RCC1, USO1, NOP2, PRP4K, HNRNPC, DHX16, YARS1, CLP1, MPZL1, RPS21, SYNE2, CFL2, AHNAK, DNAJB6, HSP90AB1, AHCTF1, RAB10, LARP1, CCT7, YBX3, SLC1A5, HNRNPL, PEBP1, CPD, DCAF8, PHF5A, SRSF6, FLNA, XRCC6, ENO1, TMX1, PRPF40A, SRC, CAP1, NDUFV1, LSR, ADSL, EIF5B, RPL27A, EZR, POP1, PRRC2B, CSDE1, OGFR, RUVBL2, NFXL1, SQSTM1, SLTM

Column: 41592_2024_2181_MOESM4_ESM.xlsx-Dataset_5-Unnamed_6
Genes (1644): TNRC6A, NOTCH3, KDM1A, FLNC, PLIN3, TNIK, TOE1, RFC3, CNOT10, ARGLU1, MYH10, RPL36, NOM1, WDR55, CUL4B, CCDC124, CENPB, ILKAP, GPATCH8, AP2M1, NONO, NOP56, ESYT1, POR, TRIP12, HNRNPL, TARS1, NOB1, MED1, ATP6AP1, LEMD3, ANXA6, CNN3, STT3B, CIAO1, NFXL1, SART3, PES1, KITLG, ZC3H13, CMPK1, G3BP1, EEF1D, H1-0, RPL6, NUCLEOLIN, PIP4K2A, KIF11, TMX1, CPSF3, INSR, JMJD1C, SMCHD1, ACTN4, CCAR2, GBE1, SPTAN1, PRMT5, LARP4B, PPFIBP1, UQCRC1, NLE1, ARK2N, EFNB1, DNAJC2, TRAFD1, EMC1, CCT3, FBL, ACIN1, NOP16, OXSR1, EEA1, HNRNPH3, ATG16L1, ERP44, ECE1, UPF3B, TSR1, HTATSF1, SUPT16H, GNPDA1, DCTN1, AKAP17A, DHX37, NUP210, ITGB1, RPS15A, ARHGDIA, NCSTN, SRM, EIF3E, SMU1, SLC25A6, ARHGEF2, LLGL1, CDH1, UTP3, RPL24, DDX23, DKK1, HECTD1, SRSF5, DDX46, UBR2, SRSF11, QSOX2, EIF4G2, AP2B1, TALDO1, PTPN11, NADK2, APOD, PRDX5, ATG9A, PDPR, CPOX, RBBP6, HS6ST2, LMNB2, SEC24C, CAPN2, PPAN, LUC7L2, RCC1, MSH6, DHX9, UBR5, YWHAE, HGS, DPF2, PAFAH1B1, RPL11, CD2AP, CKAP4, ITGB4, DARS1, CDC37, APOB, NKIRAS2, CWF19L1, PCYT1A, MAL2, APEH, NFKB2, LSM8, LDLR, PABPC4, ILK, NCOA5, PEBP1, ARFGAP2, MTPN, SREK1, MTREX, RPL27, RPL35, CTDP1, PFAS, POGZ, CCT7, RPL4, CPSF6, SEH1L, PTMA, PDS5B, BRIX1, SETD2, LSM12, EPRS1, NPTN, GLG1, RUVBL1, CCT8, CALML5, POLDIP3, UBA1, RPS16, PPAT, RAP1A, DDX10, DKC1, FHL3, SERBP1, ESRP1, OTUD4, RO60, PRRC2C, HSPA4L, EEF1A2, ITGA6, SACK1D, ATP1B3, ARPC1B, YWHAH, HNRNPUL2, UGDH, DHX29, MPHOSPH8, GSR, CDK11B, IQGAP1, EAF1, NSRP1, FUBP3, S100A14, MKI67, KHDRBS1, HERC2, KPRP, TTC17, CTNNA1, TTLL12, EWSR1, XRN2, ITPR3, HSP90B1, G6PD, LSM14B, FLII, RBM28, ILF2, TOR1AIP1, STAT3, FKBP5, NUP214, PCYT2, SHTN1, DENR, SORD, DPYSL2, IGF2BP2, PREB, YLPM1, PARK7, PREP, WAPL, CHERP, PXN, U2SURP, NPEPPS, TRANK1, PATL1, CARM1, ADH5, SOD1, PDIA5, UBR7, TPBG, SUPT5H, TRA2A, FXR1, RPS21, SRRM2, CTR9, EPB41, EML3, ALDOA, GNB2, MLEC, UNK, XPNPEP1, SMC4, LDHB, RBMX2, OSBP, PKP3, NEMF, CTSC, NSD2, ZC3H18, SEC61B, HNRNPH1, DHX15, G3BP2, ABCC1, PLOD1, MARCKSL1, KPNA2, USP7, SEC23IP, DSP, KIF21A, SRFBP1, PTGR2, PHLDB2, PDCD11, ADAM15, VCAN, RTF2, PPP2R1A, VDAC3, UBR4, ZYX, M6PR, NPM1, ETFA, IMPDH2, SLC7A5, RTF1, WDR18, CPD, NSA2, MRPS9, RBM14, FEN1, RACGAP1, CEP290, LARP4, PDLIM5, MCM3, FIP1L1, EIF2S1, APP, SMARCC2, ZC3H11A, RAB12, PSMD1, R3HDM2, DNTTIP2, SLC5A6, EIF3B, RNMT, LAMC1, H1-2, PPP1CC, PLEC, ITGA2, SUMO1, ELL, COL1A1, ZFR, DDX20, NOL11, DDOST, CD109, CNOT2, DIDO1, LAS1L, GLOD4, SIRPA, YBX1, DCAF8, AARS1, HMOX2, TJP1, ALDH9A1, MT1E, BUD31, WTAP, PGAM1, EIF4B, GCN1, SLC4A7, PARP1, COIL, ARCN1, PRPF8, MDK, PYGL, DRG1, CBX3, MPZL1, EIF2AK2, HDGFL2, HNRNPA0, ABCE1, ELP1, WDR77, MDN1, CDC50A, PSMB3, GPHN, TRIM65, HAT1, GPX4, CAPRIN1, ANKRD17, ARHGAP29, MYADM, SACM1L, GOT1, PALLD, KPNB1, CTBP2, ACAT1, TEAD3, SBDS, ITGAV, SCARB2, ADSL, LUC7L, TWF1, YWHAG, ADAM9, THUMPD3, HSPA9, IGF2BP3, CAST, SUB1, PRKAR2A, QDPR, DSC1, DNAJC21, KRT19, KAT7, NUP160, YPEL5, TUFM, USP48, TRIM28, BLTP3B, CHD2, CCNL2, SERPINB4, CSRP1, NRDC, AKAP13, EZR, RRM1, FKBP4, PRRC2B, DCAF11, CAT, RRM2, DNAJA3, NHERF1, PDCD6IP, HSD17B4, ADRM1, NUDCD1, PLPBP, PLAUR, PARN, GTF3C5, HLTF, RANGAP1, CD47, CS, LSR, AKAP9, STT3A, BRAT1, NUDC, TAF15, PPP4R2, TXLNG, AKR1A1, KRI1, RNH1, LEO1, MYO6, F11R, WDR82, TLN1, FN1, IPO9, CHD3, KLHDC4, EIF2A, SEC13, RSF1, INTS12, EREG, RBM39, FNBP4, LNPEP, AGPS, YTHDC2, VPS35, AIMP1, MDC1, NACA, RAB14, LAMP2, SETD3, ATP5F1C, PELO, TBL2, CCNL1, RPL10, PHIP, LARP1, FASN, CANX, RPS7, SRP68, PPP1R10, KRT18, RPL35A, QTRT1, NAMPT, FLNB, MTDH, TRIP6, ZFP62, DDX5, YIPF3, THUMPD1, UBXN4, AFDN, WDR75, YTHDC1, RPL34, PNPT1, DYNC1I2, NOLC1, HK1, RSRC2, SCARB1, IWS1, DNMT1, SERPINB9, RCC2, TENT4B, EPS8L2, SRSF7, JUP, SF3A3, KIF2C, MCM4, HNRNPK, TPI1, STAMBP, UTP14A, PRPF40A, GNL3, HNRNPA2B1, RRBP1, CAAP1, CTNNB1, UNC45A, SRP72, SLU7, SBNO1, MTOR, TM9SF3, RTCB, SUSD2, CNTNAP1, LAMP1, WDR36, HIRIP3, RPL28, MTUS1, PSMC5, EPPK1, ZC3H15, SAP30BP, PPP1R12A, VDAC2, FKBP10, TPP2, PSMA6, MSH2, TUBA4A, CTTN, PTGFRN, CPNE1, HNRNPA1, KDM3B, YES1, C3orf52, PSMB5, RNF214, POLR1G, CDK12, RBMXL1, ERCC3, LARP7, KARS1, ZNF280C, HSPD1, RPL22, F3, CDCP1, PDHB, NUP98, ACTR3, NHLRC2, GNAI3, ZC3H7A, ACSF3, EIF5B, GSN, KLC2, P4HB, LGALS7, PSMA1, MGA, EXOSC7, CACYBP, CTSB, PPIB, MACROH2A1, LIMA1, CTSD, MCM2, BSG, RACK1, CCAR1, RPS18, PGM3, PRDX1, CLPTM1, PHGDH, RPS6KA4, PPIL4, WDR70, RPS5, IDH1, TRMT10C, TUT7, RSL1D1, ECH1, EEF1G, SRSF3, ATP6V1B2, SLC25A5, DDX1, ATRX, PGAP1, STAU1, TCP1, NKRF, TMPO, PSMB1, CARMIL1, RANBP2, NUP37, RANBP9, PDHA1, GMPPA, GEMIN4, STAT1, SCAF8, HNRNPR, RPL18, KIF1B, AHCY, ANXA5, ATP2A2, SART1, OGA, AFF4, PDLIM7, RARS1, CEP170, PHF6, PSAP, RPS12, SF1, GEMIN5, CNDP2, NUFIP2, ABCF3, NAT10, PGK1, GPATCH4, UBE2O, RPN1, RHEB, MARF1, PLP2, TMEM106B, B3GAT3, EIF3D, HSPB1, AKAP8, SUCLG1, TTF1, VARS1, RPL29, FHL2, SMARCA5, PPME1, GALK1, IRF2BPL, HNRNPA3, SARNP, CEBPZ, PRPS1, MTAP, HSP90AA1, RRS1, LRRC59, ANP32A, CNOT1, RAB18, WDR76, EFTUD2, TRIM44, GPC4, ELAVL1, GNB1, FABP5, NDUFS1, EIF2S2, RBM26, HADHA, AXL, NIPBL, GMPR, POLR1B, LRWD1, LAMB1, PVR, RAVER1, ATP1B1, DEK, PGM1, DCAF13, GNL1, SNW1, UBAP2L, ELP2, ZNF740, RPS20, ZNF616, VTA1, SMN1, SYT1, RAB5C, POLR2B, ACO2, LRRC47, RCC1L, PYGB, CPT1A, USP9X, ATIC, HSP90AB1, PUM1, ATP1A1, BYSL, EPHA2, RAN, RPL37A, CSTF1, TP53BP1, SUGP2, EHMT1, USP19, DDX27, SDF4, KDM2A, RPA1, UBAP2, OSBPL10, KIF23, MCM6, PSMC2, SNRNP40, TRA2B, SEC23A, RLIM, TMF1, ATP6V1A, NAGPA, LSM14A, RAD51, RNF149, USP14, PAF1, SERPINH1, CLP1, ARFGAP1, GOLM1, TBC1D15, ESF1, TCOF1, MCM5, PTPN23, RRP15, PCBP1, HPRT1, IGHMBP2, NOAZFP, C8orf33, SPRYD7, CD55, PACC1, SLC39A6, PNP, DIS3, ALYREF, NUP205, MSN, DCTN5, DLAT, PRKCSH, FDXR, CSRP2, SLC25A3, BMS1, RPL18A, MAPK1, PTDSS1, RPS3, LMNA, VDAC1, NEK9, USP3, TDRD3, CWC15, TOP1, OGT, EDC4, PHB2, EPCAM, USP5, BOP1, SSRP1, AHCTF1, TRIM25, EIF3G, AAMP, MBD1, OSBPL8, ACP2, LUZP1, NIFK, SLC19A1, RPL5, ALDOC, NAP1L4, RAD23B, CEMIP2, SLC3A2, HSD17B10, PA2G4, DDX50, PHF5A, PGD, DCBLD2, LASP1, HNRNPU, PRDX6, PDIA6, MAP7D3, PCF11, NOC2L, MAT2A, YTHDF3, PTGES3, HSPH1, ATF7IP, SHMT2, MALT1, NOTCH2, CCDC59, NAA15, EML4, PRDX2, USP8, WDR5, GPX1, MACF1, HUWE1, PLD3, EIF4H, CRLF3, CRABP2, SLC7A1, CBX5, YKT6, AATF, MYOF, BRD2, AIFM1, DNAJA2, RPL23A, RRP12, NUP107, COPB1, BRD1, FLNA, MDH2, FXR2, GET3, TMEM131, YY1, GOT2, PDIA4, UBA6, GOLM2, CCT4, CHORDC1, SPEN, CLASP1, RPL31, CSTF2, RANBP3, DDX31, DDX47, PRPF4, PSIP1, SVIL, HP1BP3, RPS27, PABPC1, RPL23, RALY, RDH11, TES, EHBP1L1, AP2S1, XRCC6, FSCN1, ACSL5, RAB13, MTA2, LARS1, RPL10A, CSDE1, CORO1B, PCNP, COPB2, PNISR, PDE12, CHD4, POLR2A, SLK, SEC62, GSDMA, FAS, HLA-A, IK, NSD3, TUBA1B, RPL7A, ZC3H4, SNU13, OGFR, PTMS, RPL15, SMTN, TKT, CPSF1, ANXA11, FBXO22, IARS1, PSMB7, C1orf35, DSG1, VCL, ASMTL, WDR74, RAC1, BLTP1, PAK1IP1, RAB7A, AP3B1, IMPA1, PSMD3, SRSF10, EIF3L, DPP3, EMG1, KIF5B, PKP2, SLC39A14, CWC22, GPR107, SFPQ, RPL17, IPO5, PPA1, WDR12, CPSF2, EED, APMAP, SMC3, IPO7, CHAF1B, PCNA, PIAS2, USO1, RYBP, SRP14, TCF25, ANP32B, TCEA1, GNL3L, POLRMT, RPTOR, ACACA, DDX54, ACSL3, CAPN1, SEC16A, HADHB, EVPL, S100A9, EML2, RPL7, RUFY1, EIF6, EDC3, ISYNA1, PLAA, C19orf47, SNX27, PTCD3, PLCB3, TRIM56, NUDT5, ZNF768, HEATR1, RRP1, CCT6A, CLIC1, TPT1, PDS5A, LMNB1, SUCLA2, GNAI1, RPS4X, RAB8A, HCFC1, CTNND1, RPS14, YWHAQ, HSD17B11, CHD1, SCRN1, LRBA, ATXN2L, H4C1, CDH3, ANKMY2, ZCCHC8, AKAP12, CACTIN, PTK7, ADAM10, LYAR, NMT1, CADM4, RPL9, RPL19, RRP1B, USP36, SNRNP70, SORL1, PCBP2, CAPZA2, PMPCB, KDM4B, ZC3HAV1, EIF4G1, RPL3, ADAR, RBM34, SPAG5, NOC3L, TLE3, WDR1, GTF2E2, METAP2, EPHA1, JMJD6, MCAM, FAT1, PNN, DDX17, TXNDC5, SUZ12, PKM, XRCC5, UQCRC2, SMARCC1, CARS1, UTP4, SLC12A2, RPL27A, CLTC, HMGB2, MEPCE, RPS23, BCAM, GFUS, GPC1, MRPL37, DAZAP1, STIP1, SIN3A, CAPZB, RPS3A, NFX1, SRSF9, USP39, ELAC2, SCAF11, SMC1A, CSK, XPO5, RPS25, MRPS2, CAP1, RPS11, NDRG1, HSPA4, RPL13, ERP29, MRC2, ATXN2, SRSF6, CSNK2B, PRKAR1A, RUVBL2, PHF3, AEBP2, IPO4, ZNF512, MAGEB2, SUCLG2, TIAL1, SETD1A, DPP9, NSUN2, ITGA5, DDB1, ZMYM3, CDC42, PFKP, PFN2, SYNE2, THRAP3, ITGA3, PRMT3, TPM4, MISP, HSPA5, DDB2, SRSF2, ITGB5, RPS24, L1CAM, PRMT1, GDI2, LIG3, RNGTT, LDHA, SNRNP200, ARHGAP18, SKP1, UBLCP1, YBX3, LGMN, RPN2, PRPF6, ACOT7, MAP4, NUP155, GART, GATAD2A, IL18, RPL14, AHNAK, RBM19, ZNF185, PAAF1, PTPRK, LTA4H, MACROH2A2, HNRNPC, ZNF687, PAICS, FTSJ3, ZNF326, SUGT1, LGALS1, NOP58, PPP5C, CD276, MAN2B2, POP1, RFC1, NOP2, TRIP10, ANP32E, S100A8, PDIA3, RPS2, RRP9, MVP, SPINT2, PDP1, LAMA5, SETD7, ACLY, KLHL38, HNRNPD, PSMC1, NUP153, LONP1, CAND1, RPL30, ZNF622, SF3B4, FBXW11, ADAM17, THOC3, DDX24, SRPRA, SMARCA4, PSAT1, DSG2, ZNF638, PNKP, TGOLN2, HNRNPUL1, BAZ1B, GPD2, MCM7, PRNP, IMMT, APC, ACTG1, DNAJC10, CLK2, CIRBP, HSPA8, EIF5, NT5DC1, CDKN2AIP, EIF2D, HMGN5, MARCKS, PCYOX1L, ZMYM4, BLM, UBTF, TRMT1, PIK3R2, CNOT12, KEAP1, DHX38, TXNDC17, WDHD1, GMPS, CPNE3, RAB3GAP2, SRRT, RBM6, KLHL18, P2RX4, LUC7L3, BOLA2, SF3B2, HNRNPDL, ABRAXAS2, NAP1L1, CD59, TCERG1, SLC29A1, RPS9, CMAS, XRCC1, WRNIP1, GANAB, PSMD2, PHB1, CNN2, ARHGAP12, PCYOX1, RIF1, CAPZA1, RPS8, SRPK1, SRSF8, TOP2A, DCAF7, PSMB6, CKAP5, AP3D1, DHX16, MAP4K4, ILF3, WDR4, DDX19A, RNPS1, SRRM1, TUBB, FARSB, AKAP8L, FSTL1, BCLAF1, DDX6, NGLY1, UHRF1, PSMA5, KLHL11, NDUFV1, ANKHD1, ZC3H14, PRP4K, SRSF1, ASNS, DIP2B, BUB3, TXNRD1, CSTF2T, PPP1CA, RBM17, PSMA3, LRPPRC, CLCN3, HNRNPF, TNPO1, ITPRID2, KNL1, COPG1, ANXA3, CLU, KIF4A, RBM15, HSPA14, SNRNP27, DSC2, NUP93, CLUH, TARDBP, SF3A1, SDHA, DVL2, RBM25, GNL2, SPTBN1, POLR1E, EGFR, UPF1, PBK, DCAF6, ATP5F1A, SLTM, MRPL3, ZNF428, ASCC3, PACS1, RPSA, BPTF, IGSF3, SLC1A5, ASPH, PWP2, TNRC6B, CLPX, ANLN, CTSZ, SLC25A10, TFRC, GTF2I, FUS, RNF20, XPO1, PIK3R4, GSTP1, ST14, DBN1, NR2F1, ATP5F1B, FBXO2, SERPINB5, GAPDH, APEX1, PRRC2A, STRAP, FARSA, SYNCRIP, GTF3C1, PRDX4, IGF2R, DOCK7, YARS1, EIF3A, HEXIM1, FDX1, CDK13, CTCF, EIF3I, CKB, SPATS2, ATP6V1H, MTERF4, SFN, RPL8, RBBP7, CSE1L, NEDD1, NOL10, DDX21, EIF4E, GNS, TBL3, AVL9, DNAJC11, RANBP1, DNAJB1, VAMP3, NARS1, ZRANB2, GALNT2, TASOR, HYOU1, TPR, SNRPD1, SSX2IP, COPA, DNAJB6, GTF2F1, TXN, PABPN1, SF3B3, CALD1, C1QBP, DDX42, CCT5, ETF1, EIF4A3, RNPEP, MYO1C, SLC43A3, PPP2R2A, TMED10, PLXNB2, PRPF19, WDR62, VCPIP1, ARIH1, R3HDM1, PRKDC, CSPG4, TXNL1, NUMA1, PUM2, PLRG1, MYH14, AP1B1, SSBP1, ZFP91, PTBP1, GRSF1, EDF1, MET, LRRFIP1, NASP, RPS6, FRG1, PFKL, CCT2, SSB, ASAH1, YWHAZ, AHSA1, EMD, METAP1, MAP3K7, GDI1, GBF1, DBNL, PRPF38B, WDR43, GMPR2, MTHFD1L, PAK2, PAPSS1, GFPT1, ZFYVE16, SF3B1, CDC73, CD44, WNK1, HELZ, HNRNPAB, CEP131, RAB35, DDX18, RBM10, ASS1, AREG, MCMBP, HARS1, C12orf43, SETX, MYH9, ALDH18A1, WDR6, PEPD, SAFB, PSMG1, FUBP1, TUBA1C, KTN1, MTHFD1, RAB1A, PARP4, VCP, PFKM, PTTG1IP, DNMBP, KIF2A, USP10, NSF, TRAP1, NOSIP, PROCR, ERO1A, DDX56, BOD1L1, PODXL, ATAD2, ABCF1, CALR, HM13, PLS1, FAM120A, WDR46, NHP2, ANAPC4, SKIC8, SON, COLGALT1, RBM12B, RBBP5, EPB41L2, EBNA1BP2, CHEK2, FRAS1, PSMB4, MAGED2, CTPS1, AIP, TBCB, PRDX3, MICB, TASOR2, UTP18, SPINT1, RBM33, L2HGDH, ZMYND8, POLD3, ATP2C1, SAE1, PUF60, RBMX, UBA2, VIRMA, ALDH1A3, RPL12, CAD, YWHAB, SND1, HNRNPH2, PSMA2, ANXA1, EEF2, ACTB, RBM3, AAAS, EIF3H, MAK16, SLC39A10, ACADVL, TAGLN2, MRPS5, MYBBP1A, ELP3, SPATS2L, GIGYF2, MRPL1, RPL21, GPI, GNAI2, DIAPH1, MATR3, MOV10, CASP14, THOC2, AGO2, NUP133, SUN1, SYNE1, MT1X, DNAJA1, LGALS3BP, SQSTM1, CDC5L, GSS, GGCT, RAB10, HNRNPM, GTPBP4, ALDH7A1, RPS6KA3, HDGF, KMT2A, TIAM1, ADNP, EXOSC10, LAD1, DHX30, NECTIN2, RBM22, TKFC, DDX52, PPM1G, NUP50, WDR3, UBE3A, ANXA4, RBBP4, KHSRP, SLC9A7, CFL1, SMNDC1, IDE, PPIA, CNBP, CPSF7, HLA-C, DLD, SPAG9, ALCAM, ENO1, SNRPD3, CNNM4, HADH, LAP3, ATXN10, GAK, CORO1C, TMEM51, PURB, UTP15, RELA, PCM1, TIA1, DYNC1H1, PPL, MDH1, HDLBP
